Source: Rummagene, which extracts columns of genes from supplementary tables. Genes are given as human symbols even where the study used another organism, and not in the table's order.

Genes (10): NEUROG2, CDK6, CDKN1C, IGF2, FAS, BMP7, NOTCH1, CASP1, CASP8, NTRK1
Column: pone.0073169.s004.docx-1-Gene_Name
Caption: ΔCT method and 18S rRNA as an internal control. Primer sequences are listed in **Table S1A**  Primer sequences and TaqMan probes. (A) qPCR primers used for knockdown quantification (SYBR Green).(B) TaqMan probe IDs used for microarray validation.(C) Primers used for semi-quantitative RT-PCR.(DOCX)  Click here for additional data file

Genes (6): ZEB1, MEF2C, BHLHE40, SNAI2, ZEB2, SNAI1
Column: pone.0073169.s004.docx-2-Gene

Paper: PMC3751932
